Paper: PMC7876450
Source: Rummagene, which extracts columns of genes from supplementary tables. Genes are given as human symbols even where the study used another organism, and not in the table's order.

Column: Table_2.xlsx-Supp_Table_2-Unnamed_11
Caption: recruited in Denmark ( Table 4A ). Antibodies and isotype controls are listed in **Supplementary Table 2**  Click here for additional data file
Genes (6): APC, CCR6, CD83, IL12RB2, IL15, IL2RB

Column: fimmu-11-552101.nxml--6A_Bidirectional_search_for_targets_between_3rd_trimester_downregulated_miRNAs_from_validation_study
Caption: the miRNAs, respectively, with the lowest confidence scores seen for PURB and miR-20a-5p ( **Table 6A**)  Predicted interactions between differentially expressed miRNAs from this study and differentially expressed genes from previous studiesGene SymbolIGF2RPURB6B. Bidirectional search for targets between 3rd trimester upregulated miRNAs from validation study Table 2 versus pregnancy downregulated genes as identified in Airas et al. (7)LBRNFAT56C. Bidirectional search for targets between 3rd trimester downregulated miRNAs from validation study Table 2 versus pregnancy upregulated genes as identified in Gilli et al. (8, 9)CXCR4NR4A26D. Bidirectional search for targets between 3rd trimester upregulated miRNAs from validation study Table 2 versus pregnancy downregulated genes as identified in Gilli et al. (8, 9)FAM49B
Genes (7): CXCR4, CYRIB, IGF2R, LBR, NFAT5, NR4A2, PURB
